Gene lists read by software from the paper's tables and supplementary files (Rummagene). Names were converted to human gene symbols, whatever the organism studied; row order is not kept.

Genes (41): GRPEL1, MECR, MRPL40, COX5A, NDUFS2, FH, HSDL2, MCCC2, ACAD9, IDH3G, L2HGDH, PMPCA, RDH5, NUDT19, PITRM1, MCAT, GRHPR, ETFDH, METTL17, ATPAF1, MRPL1, MRPL12, ACADS, TXN2, DBT, TSFM, RAB7A, ACADM, ME3, YARS2, NDUFA12, PDHA2, FASTKD4, HSPE1, PRDX5, MRPS9, IDH3B, UBC, GLUD1, AUH, DHRS4
Column: mvaa067.nxml--Official_name_gene_symbol
Caption: proteins that we subdivided into two main groups, nuclear (Table IV) and mitochondrial candidates (**Table V**)  List of mitochondrial candidates for Dm RNase H1 interactorsM1VSuccinyl-coenzyme A synthetase β subunit, GDP-forming, ScsβGPDHA2AUHb[MATN2]cIDH3BACADMACADSME3ACAD9GLUD1DBTdHSDL2L2HGDHMECRGRHPRNUDT19IDH3GMCATETFDHFHDHRS4MCCC2mitochondrial elongation factor Tu, mEFTu1TSFMMRPS9METTL17MRPL40MRPL12MRPL1CG11779, CG11779PMPCAGRPEL1PITRM1NADH-ubiquinone oxidoreductase 75 kDa subunit, ND-75NDUFS2COX5AATPAF1NDUFA12Leucyl-tRNA synthetase, mitochondrial, LeuRS-mYARS2Mitochondrial single-stranded DNA-binding protein, mtSSBPeroxiredoxin 3, Prx3PRDX5RDH5Optic atrophy 1 orthologue, isoform D, Opa1TBRG4UBCRAB7AHSPE1TXN2

Paper: PMC7657459
